Paper: PMC5327780
Gene lists read by software from the paper's tables and supplementary files (Rummagene). Names were converted to human gene symbols, whatever the organism studied; row order is not kept.

Column: 2690402.f1.docx-0-Gene
Caption: Primers were designed using primer-BLAST software [19] and adhered to the following specifications: they had to be in an exon-exon junction, at annealing temperature of 60°C, with transcript under 150 bp
Genes (5): TNFRSF11A, TRAF6, FOSL2, TRAP, CTSK
